Paper: PMC12391428
Source: Rummagene, which extracts columns of genes from supplementary tables. Genes are given as human symbols even where the study used another organism, and not in the table's order.

Column: mmc1.pdf-6-Unnamed_0; mmc1.pdf-7-Unnamed_0; mmc1.pdf-8-Unnamed_0; mmc1.pdf-9-Unnamed_0
Genes (25): SELENON GPX1 SELENOV SELENOK SEPHS2 GPX4 SELENOO SELENOP SELENOW DIO1 SELENOI GPX3 TXNRD2 DIO2 GPX6 SELENOT DIO3 SELENOH TXNRD1 SELENOF GPX2 TXNRD3 SELENOM SELENOS MSRB1
